Paper: PMC6415956 (part 2 of 5)
Source: Rummagene, which extracts columns of genes from supplementary tables. Genes are given as human symbols even where the study used another organism, and not in the table's order.

Column: aau7887_Table_S1.xlsx-Table_S1_1_KOD0_lowerThan_WTD0-ID
Caption: Table S1.1
Genes (1941): RBFOX3, DPPA5, MMP16, KANSL1L, NEUROG3, ZNF251, PRSS21, RSPO4, SALL2, ELN, DCC, NFATC4, TRIM46, VIL1, VPS37D, CPAMD8, TTC39C, ZNF878, LAG3, SOD3, CERS1, ATP1A2, ALKAL2, TMEM108, ECRG4, ACKR1, PRKCG, B3GALT5, OVOL2, MPZ, JADE1, NSG1, UNC80, JPH3, KLK10, PLPPR3, GRIA4, EDN3, GNG7, CCDC74B, TRAPPC10, EIF4E1B, HRK, DEPTOR, ARHGAP44, PTPRS, GJB5, TCERG1L, PANX2, COMP, SLC15A3, ADGRG2, HSPA12B, ZMAT4, AASS, ANKRD29, PLBD2, UPK3A, AFP, TP73, LHPP, TNFSF11, B3GAT2, MYMX, CTNND2, NR1I2, CCDC92B, DDAH1, POU3F4, MAL2, TMEM200A, TMPRSS2, NPAS1, DOK5, VSTM2A, PBX1, INAFM2, NYNRIN, SLC22A2, SPTBN4, LCN2, DPYSL2, ATP11A, AR, INKA2, DACT2, AGPAT3, LRRC43, COL4A4, ASTN2, XKR7, GAL3ST3, TRHDE, LHX4, OXCT2, JMY, HTR1A, ROBO1, CASKIN1, TRIM58, TSPAN33, P4HTM, PDLIM3, SLC51A, ITIH5, TRANK1, TMLHE, SHANK2, PALM, P2RX7, VGLL3, UGT8, DDX60L, CGNL1, EFHC2, OSBPL10, OPCML, AK5, AP1S3, SLC44A3, ENTPD2, CDS1, RNF151, HDAC5, LOC400499, PACSIN1, BIRC3, MYADML2, MAP7D2, SUSD1, S100A6, FAM78A, CBLB, CHGA, PARP14, MYLIP, PROM2, NLRC5, PCDHGB2, PLPP2, USP49, EDIL3, HTR6, TNFAIP6, TNFAIP3, PRR36, NTM, NEFM, HTRA1, MMP24, GLTPD2, GSDMD, LNX1, POU2AF3, BAIAP2L2, TJP2, IDUA, GRID1, CRMP1, DCX, SUSD4, PITPNM3, PHLPP1, GUCA1A, TSHZ3, WFIKKN1, MMP23B, EXPH5, KCNK1, TRIM38, REEP6, SPOCK1, CNTN2, EPHA3, COL1A2, PHF21B, CHST4, WIPF3, SLC25A27, CH25H, GALNT9, GRPR, DRD2, EGFL7, LDHD, TMEM59L, AMER2, FAM110C, RHPN1, GDPD2, PRUNE2, PLS3, FEZ1, INHBA, CCN1, HS3ST5, MBNL2, NALCN, SPIB, PXYLP1, TMEFF1, SLC35G2, ARMH4, CSPG5, STXBP6, IGSF8, CA10, GATD3, MADCAM1, KAT6B, CACNA2D2, HCLS1, STOM, PEBP1, MCF2L2, LOC102724428, KCTD1, SLC27A2, SLC30A3, CCDC63, SERPING1, SHD, POU3F1, PPFIA3, REM1, CACNG7, RTBDN, AGMAT, CCL25, TMEM130, GK, PRODH, PHACTR1, PRDM14, PCDH1, ACTG2, SEMA4A, SYT2, BIK, SLC24A2, ATP1A3, SRRM3, CCDC184, CRYGN, RASGRP2, KCNK6, SCT, FLNB, ACTN3, TESK2, MYO15A, KDF1, SLC15A1, NOS1, SARM1, DRAM1, OAS3, NRARP, OVOL1, CYBRD1, NLRP7, KCNAB1, NR5A1, ASS1, ACSS1, CPEB4, REEP1, COL16A1, SLC7A3, CD24, FAXDC2, DLL1, BMERB1, PHLPP2, CXCL5, TACSTD2, GCGR, CYTL1, AP1M2, TM4SF18, THSD7B, PSTPIP1, FCGBP, NPIPA5, CD300A, PARP10, STEAP1, RPL13A, MYBPC2, KCNH7, TMEM255B, KRTAP5-1, CTSV, BRSK2, SCG3, PROCR, PGM2L1, MEGF11, ZBED8, TMEM272, RAB11FIP4, PCDHGA9, TMEM178B, ZNF775, KIZ, ANKRD35, CLDN10, MSC, CLIP3, LAD1, INPP5D, KIF1A, B3GALT1, PAIP2B, PTGIS, MEIOSIN, RIGI, SLC7A10, ITM2A, SLC25A21, NALF1, TMC1, SNED1, ZNF75D, SSC5D, TAC3, LSAMP, CYP2J2, CYP2B6, TMEM47, VCAM1, NCCRP1, TZMP1, ZNF572, SERINC2, RIMS3, NPC2, FOXO1, ALOX15, CCDC141, GADD45G, PAK3, SLC2A4, CLCNKA, ACAP1, SH3GL2, LPAR1, GABRA1, GAS2L2, SNTA1, EDN1, UTRN, RUNDC3A, SEMA6B, STXBP5L, TESC, FNDC11, IZUMO2, RASGRF2, TEX14, PCBP3, CDKL2, DRD4, CPS1, EML6, ZSWIM3, TTBK1, KIFC2, AQP5, TMEM178A, PLPP1, COL18A1, GALNT12, XKR4, C2CD2, ZNF844, HECA, BMF, PALLD, DOCK11, HID1, NCS1, BCAN, SLC12A7, JAKMIP3, HRH3, DPPA3, TMEFF2, PWWP2A, GNMT, ZBTB3, SEZ6, PRRT2, TMEM213, PROCA1, MATN2, CSTB, CD19, MARVELD3, MANEAL, SPATC1, BNIPL, CD38, MTURN, NPW, ASGR1, FGF2, BNC1, FAM149A, CACNA1B, WFDC1, HS3ST2, ABHD12, FUT2, HK2, ACER2, BSN, RAMP3, TCEAL1, PCDHGA1, ZDHHC22, DLL4, UNC79, KCNH4, STMN3, HNF4G, PAM, CBS, MFSD6L, SLC18A2, PCDHB6, CRYBG1, SGMS1, GRIN1, ST8SIA5, TULP1, TNN, HDAC9, KLHL4, PIP5KL1, TAPBP, CIMAP3, C2CD4C, MAPK4, CPEB3, ABCC8, PDGFD, CD74, CHP2, NPNT, USP43, UPK3B, ATP9A, NMU, NTNG2, SESN3, CHRNA4, LMOD1, ARHGAP32, NRXN1, GPI, SYT7, CEACAM1, CATSPERE, DENND1C, ADGRB3, MYH14, LDB3, PLA2R1, WIF1, KIF5C, RAB39B, DPP4, SLC27A6, MAG, SLC4A11, PPM1E, TMEM198, SLC39A4, SH3GL3, NCOA1, ALDH4A1, NLGN3, CREB3L4, CALN1, MCM3AP, FADS6, PLEKHD1, SERPINB4, NPM2, NLGN4X, PPM1L, PGLYRP2, GPR37L1, IKZF2, CRB2, CKMT1B, HAPLN2, SEC14L5, KCNQ2, ZNF439, DNAH9, TTLL6, PCDHB15, PRKCB, NALF2, PIP5K1B, PRRT3, PRR15, SYT9, STAB1, PARD3B, SCN4B, SLC68A1, GNAO1, SYT16, CREG1, ACTA2, SLC25A23, MFAP2, TMEM35A, LDOC1, TFEB, NIBAN1, PCDHB8, MS4A15, MEGF10, SYT12, PIP4K2A, ACTRT3, FAM163B, GAS6, HSPA2, GIPC2, ADAMTS7, LOC102724560, SOWAHB, GLDC, TXNIP, MTSS1, TMC4, BTN3A2, ANKRD13B, CCDC69, TRIM24, RIMKLA, ERAP1, QNG1, PCDHGA7, SCUBE2, PRELP, HSD11B2, PLEKHA7, BTNL2, ISOC2, FRY, C12orf56, NCMAP, KCND2, LRIG1, FGFBP3, GPR78, TNNT2, C11orf87, NCAN, CD4, EGFL6, TTYH1, INHBB, SPNS2, JAM2, MTMR12, PIEZO1, MTA3, IGSF10, PHPT1, SLC4A10, SNCAIP, TMEM121B, CA11, TPM1, SYTL2, JPH4, EVPL, FBN3, ZIC5, PPP2R2B, CALCRL, BBLN, PFKL, TJP3, PLXNB2, IGSF1, HRH2, LAT, TCF7L1, FAM167B, LGR4, GABRG1, PTGER4, NKAIN1, PDLIM1, CAMKK1, DOCK9, LOC102723996, ANKRD22, CFTR, SMOC1, ILDR1, TOB1, EIF4A2, FNDC4, ENTREP2, NRXN2, FBXO41, REPS2, SMIM10L2A, TALDO1, WDR24, COL6A1, C1R, AUTS2, SLC4A8, SMOC2, UNC13A, RASAL3, CIPC, RGS11, P2RX2, GAREM2, CAPN6, ADAM28, MAPK8IP1, CCDC177, ACSBG1, TERT, HSD3B7, RAB40B, CHRM4, CTSH, MAP1LC3C, BOC, SH3BP2, CDT1, PODXL2, TENT5B, GRM5, HPCAL4, CASP10, CNKSR2, ZNF467, PTPRN2, AK7, ST8SIA3, MAMDC2, GLT8D2, IGFBPL1, PTTG1IP, NWD1, UBE2G2, FUT9, PCDHB12, SNTG2, FSTL1, STX1B, HEXB, ABCA2, ASTL, CLC, OXER1, GRTP1, DNAJB7, PRKAR2B, PRRG4, RRAGD, ARMCX1, FER1L5, CHST8, ZNF425, CRACR2B, GLB1L2, ANK3, CRIPTO3, NRG3, ACBD4, KHDRBS2, AKAP1, MOV10, SLC16A14, PDIA2, KLHDC8A, TSTD1, IFIH1, HEPH, LIN28A, DOC2A, DUSP8, CACNA1I, ICAM5, RHBDL3, ELOVL7, PCDHA1, FXYD7, SLC38A3, FAM78B, KLHDC7A, SPOCK2, LARGE2, GRM2, WDR86, MYH2, NRBP2, TBCD, NGB, CACNA1G, GDF11, SLC19A1, SEMA3B, SNX22, INSR, COL9A1, COL4A3, SYT14, P2RX3, C1QL3, GJD2, SCAMP5, HRC, RHBDL1, MAPK13, RAB33B, CDC37L1, CARNS1, NRROS, KMT5C, DOC2B, SFRP5, MYO18B, FAM124B, ARTN, ACSL6, NAP1L2, RIPOR2, PNLIPRP1, CPNE4, CCDC6, ANKRD65, ALDH6A1, LRCH2, LRRC75A, SLC60A1, FTCD, ELMO3, TMEM38A, TAFA3, RNF212, ANO10, ABCA7, KIF12, EIF2AK4, SEPTIN3, PIWIL2, DLGAP3, HCN4, LMNTD2, FABP3, RAB33A, CADM2, XYLT1, EPHA8, KCNQ4, PSMB9, SLC25A6, ESRP2, TAP1, METTL26, DISP2, DSCAML1, B4GALT4, KSR2, RALGPS1, PTPRD, CLDN4, MLPH, SYNDIG1L, DPPA2, TYRO3, SPTSSB, CBFA2T3, GNPTAB, RNF208, IGFBP3, TMEM278, TNFRSF13C, PAH, TRPC4, DRD3, SLC13A3, NMUR1, RHOBTB1, MBLAC2, KCTD12, EFR3A, SYN3, CREG2, CCL28, DTX1, PATE3, HPN, FHAD1, SYCP2, ERBB2, SNTB1, SYT11, ADAMTS14, ARHGEF19, DHRS11, RND2, FABP6, RASGRF1, GNAT1, NPDC1, GJC3, PARP12, APOBEC3H, RASGRP4, PLA2G7, LSS, KCNQ3, PAK5, YPEL2, COL9A3, IKZF3, TMEM238, GPAT2, RAB17, VAV1, ANO2, ACE, BEX1, CLDN1, MACROD2, EPHA5, DNAH17, MOB3C, BST1, LHFPL4, IL1RAPL2, ERVH48-1, FOXD3, LRGUK, SCIN, WDR4, ANK1, DNMT3B, TRPM6, GPR25, LRRN1, FRAT2, ST6GALNAC6, ABCG1, SUMO3, PARD6A, CTNNA3, SSTR2, TPH2, NRP2, FOXJ1, RAB19, COL23A1, NPAS2, ZNF581, YPEL4, ANO1, IDO1, MYO10, MT1H, SORCS1, L3MBTL4, CPT1C, GPR156, SCN8A, CACNA1H, BHMT, TRPM3, ADARB1, ABHD17C, IGLON5, SOX21, PDE9A, DIRAS1, CCDC9B, DTNA, ZSCAN1, MLXIPL, ROR1, TDRD5, SLC9A5, SLC8A2, HMCN2, PCNT, PCDHGA4, SYT10, CA7, GRM3, GRHL2, STAC2, MAT1A, ADARB2, CDH18, TCF7L2, COL8A2, EEF2, VEPH1, MPPED2, SLC8A3, P2RX5, DNM3, CAMK1D, EPB41L4B, C1orf210, TNNI3, LGALS3BP, CYGB, NLRP1, PTPN4, CYP27C1, NECTIN3, DTNB, ADAMTS4, CRYL1, RAX2, SYT13, MFSD6, TNNC2, PTPRT, RSPH10B, ICA1, PLD5, KCNQ1, TPRN, GRM1, RFX1, DIP2A, SYP, NKAIN4, MAP7, ZNF860, SHISA7, N4BP2L1, C3orf70, SFRP1, PDPN, GPRIN1, KLK13, PSME1, NPTXR, DTX3L, ALOX15B, IGF2BP3, CCDC186, DCAF12L1, SLC35D3, RBPJ, CAMK2N2, PYGM, ADAMTSL1, RAI2, DDX60, TMEM200C, POU3F2, PKN1, SLITRK1, GPR143, TRDN, CABP1, SYNPO, LRRTM3, RPGRIP1, SIGLEC11, KDM5B, CCR8, PCDHB5, TSGA10IP, ALDH1L2, SYK, BSPRY, PCDHGA6, SLC6A8, PCDHB10, PLEKHB1, LCK, ZNF649, SLC30A1, SGIP1, C4orf36, CYP4F22, CELF5, CACNB4, PKP1, SLC35E4, TTYH2, BICD1, COL14A1, PGAP3, ANKRD34B, TRIM45, LHCGR, CGAS, CKMT1A, ROBO2, SYT17, CABYR, DHFR, SRD5A3, TRIB1, RABGAP1L, DGKK, LPL, RGS7BP, CAT, C10orf105, FOXL2NB, DOCK2, SHISA3, SH2D3C, FMNL1, AIG1, SH3BP5, KCNC4, MLLT3, KIF5A, BAZ2B, SSTR3, SLC7A8, CXCL16, SLAIN1, TRIM22, EEF1A2, BNC2, GARIN1B, SOX3, CXCL3, HRH1, SOX1, SPATS2L, LGI4, CLIC4, C1orf94, LACTB, IGFBP2, CACNG8, PCSK5, PLAAT4, GLP1R, EPHB6, KATNAL2, CYP2U1, SLC37A1, ADGRB2, CELSR2, ELF3, PIPOX, RNF144B, RAB6B, THSD4, RUNDC3B, ZBTB12, GABRA2, CELSR3, MAPK8IP2, ACP5, IFI35, MAST1, GPR160, LHX5, PPM1J, RNF182, LY6L, LRP3, PROM1, CACNA1F, EGLN3, CR2, BMP6, ADAMTS2, CCDC78, LRRC3B, MFHAS1, CD164L2, ESYT2, ADGRF3, TBC1D30, XG, PDE3A, RAX, ANKRD24, PIM2, CDK18, EFNA3, BTBD17, CNTLN, CCDC80, DNER, CACNA1A, ZIC3, LINGO3, DNASE2, RASSF6, RNF125, DYNC2I1, LRRTM1, ARFGEF3, UNC5D, TRIM54, PTPRU, NELL2, ATP10A, MPV17L, SLC15A2, COBL, RELL2, BRINP2, DPEP3, NXPH3, SOX2, C8orf34, SERPINF1, SIGIRR, PODXL, ZIC1, CHRNB2, NLRP2, PPARA, TSPAN7, GPR158, TMEM125, GRIP2, SCPEP1, KCNN2, RAB3C, PAX5, MAPK11, UCMA, SPATA31C1, ATP2C2, ELMOD1, CHST13, AIRE, CBX2, SERPINF2, SIRT1, RBPJL, EFNA1, CDC50B, HS3ST3B1, ZNF385A, ARHGAP9, CELSR1, SLC44A1, ASXL3, FEZF1, SEMA4D, UAP1L1, C7orf57, FGF11, PTPRO, B3GAT1, TRIM72, KCNS3, PRTN3, MYLK, PINLYP, PPM1B, BEND4, GPR176, CLDN9, PRKD1, SLC43A1, SDK1, GSTO2, ETV7, COL21A1, HCN1, TRIM2, HTR7, KCTD8, FSTL5, SNCB, GPC3, VWA5B1, TMOD2, TPO, PCDHB4, NCALD, SCNN1B, TTC9, PARM1, FGD4, MAP6, FLT3, MYO5B, RAB15, THSD7A, CXCL6, NT5M, PCDHGA5, PCDHB16, OLFM1, TOX, E2F2, ZFP3, RTN4RL2, PAPLN, RPS6KA2, FOXO6, FAM131B, FREM2, CCDC88C, PHGDH, CORO1A, KLHL3, ARL11, FERMT1, PPFIA2, SMPDL3B, PDE4DIP, ACSM1, SLC44A4, CHDH, TMEM64, MROH2A, FRAT1, CA4, SMIM24, COL12A1, RNF157, RYR1, SPMIP6, SECTM1, TMCC3, BTN3A1, TTC23L, LPO, INSM1, CDH15, CR1L, MDH1, PLEKHG4B, LRP2, MASP1, TLE4, ELAPOR1, FHIP1A, ADGRG6, MYCN, LZTS3, ELAVL2, NAALADL1, ERICH5, GPRIN2, FOXI2, AGAP2, COX6B2, KIF19, GALNT7, RARG, ODAD3, ANKS1B, TMEM151A, SAMHD1, ELOVL4, IRX2, SEL1L3, SLC16A10, ACAD8, GLI1, RCN3, SRRM4, AEBP2, GLUL, AURKC, SCG5, SORBS2, C21orf58, LPAR3, ZHX1, MROH6, MTMR7, NTN5, NREP, GDAP1, TSPAN11, ZNF589, NFIB, ALPG, LIPE, MKRN3, EMILIN1, NPHS1, COX16, RND1, TNFRSF11A, NECAB2, PIANP, FCER2, LUZP2, EPS8L2, KIT, NDUFV3, URGCP, PLPPR1, KCNG3, DGAT2, CAVIN4, CAMKV, CPNE5, MAP2, SCUBE1, HSPB8, DLX4, RHOH, STEAP2, CCDC125, BDH1, CBX7, TACR3, SLC17A7, JSRP1, MAGI2, FHL1, NFKBID, IQSEC2, PROC, APELA, RFX8, TLDC2, TMEM114, PCDHB9, PLEKHA2, ALOX5, LRFN2, CNNM1, TMX1, PKLR, AKAP7, LYPD5, TNNI1, EPN3, USO1, BSND, TSC22D1, HOMER2, PCDHGB3, ERN2, CACNG6, CSMD2, ZNF385B, GLB1L3, KCNN4, CD8A, RGS7, SYT4, MOXD1, LRRC2, PRRT1, PSMB8, SPX, GFOD1, ASMTL, KCNN3, WDR54, MMP11, TMEM179, DEGS2, EDA, RARRES2, GALNT18, FILIP1, CRYM, ARHGEF10L, DYSF, LIN7A, CAMSAP3, CD47, CYP27B1, CABP7, ZFP57, CHD5, OSBPL1A, CRIPTO, TCEAL3, PRMT2, MAPRE3, ESPN, GNA14, CMKLR2, ADCY1, FGD6, SEMA3D, SYT6, SPRY3, ST6GAL2, NEFL, FAS, GALNT3, TMEM8B, LYPD3, UGP2, FYB2, CBLC, IFI6, OTOG, MET, DHDH, FCRL5, MXD4, AVPR1B, EPPIN, KRTAP10-12, ERG, RIMS1, MED14, HAPSTR2, GADL1, SLC49A3, AIF1, BCL2, PLA2G4C, KRT7, BDNF, FHDC1, FAM3B, SHISA4, SGSM1, HLA-DRA, IL17RE, RAC3, NOP53, PANX1, PCDHGA3, CPE, CNRIP1, MRO, TMEM106C, TAFA5, BRINP3, LOX, PLPP3, RFLNB, TMEM221, TLE5, PDE2A, FOXO4, STC1, TOX3, TLE6, SYNGR1, GRIN2D, SSBP2, SLC5A5, MYB, CACNA1D, SMARCA2, FBXL20, MYOZ1, PCDHB3, MFGE8, WDPCP, ZNF114, LRRTM4, SYNDIG1, NAAA, SNRPN, DPYSL4, HAS1, CCL26, KLHL13, FAM171B, INTS6, C6orf141, LAMA3, HLA-DOA, SKOR2, MATN4, FRZB, TNRC6A, VWDE, CFAP73, RPRML, GLI2, IGSF21, CUZD1, DPP6, SLC25A42, DSE, GABRA3, CLDN3, C1orf116, CBLN4, NAP1L3, EMID1, FGFR2, KCTD5, SPHK2, CCDC169, PEX5L, NPTX1, WDR90, RPL3, HLA-DMA, CNIH2, TULP2, IGSF9B, SCN1A, ZNF395, FARP1, VIPR2, MATK, OPHN1, C1QTNF1, CRABP1, TLCD2, RAMP2, HCN3, FOXH1, KIRREL2, SYNGR3, RIPOR3, SYT3, SORCS3, ITPK1, SPATA6L, HTR3A, PXDNL, SEMA5A, AMIGO1, HEYL, FRAS1, GDAP1L1, KCNH2, CDH1, PSPN, HCK, SELENOV, SLC22A17, TDRD1, TMEM163, PID1, COL11A2, CD36, CDH7, NTRK3, FAXC, C1orf21, SEZ6L2, ZNF613, SLITRK3, SPIN2A, CNTN1, PHYHIP, SLC8A1, RASEF, CAPN13, SLC24A3, SYN1, CA12, DNAJC5G, GARNL3, NEDD9, STAG3, PSD, RGN, EPHA10, TMSB4Y, MACC1, CAPN9, USHBP1, SCN9A, RRP1B, BACH2, DPEP1, NEB, NR3C2, LINGO1, RFTN1, SEMA5B, ACSM3, NDRG2, PAMR1, TFR2, FAM229A, ST14, CHST6, SIX2, ZNF296, TERF1, THBS4, SHISAL2A, TRABD2A, ELAVL3, TVP23A, CYP27A1, CNMD, DDX25, VIPR1, ZNF836, DGKB, DHRS3, PNMA6F, FGR, ACTL6B, TBC1D8B, KCNK12, PCDHGA2, CARMIL3, CADPS2, CST6, CYP4F11, MCF2L, WDR97, FMN2, SH3YL1, SHISA2, UBE2L6, MMD2, EDEM2, PCSK2, PGBD5, ADM, CCDC110, RORB, TTLL7, SLC2A12, TMEM26, B3GNT9, PCDHB13, FOXI3, SELENOP, PRSS22, RIPPLY2, USH1G, RADX, CARMIL1, ASPHD1, SRY, ADCY5, AIF1L, PLGLB1, SLC52A3, PCP4L1, BEST2, SNAI3, CLSTN2, SMTNL2, SIT1, MBTD1, PTGS1, ICOSLG, ELAPOR2, ESRP1, FHOD3, CRB3, SHFL, PNCK, PENK, BICDL2, GALR1, ALPK1, FBXL7, MRAP2, CRIP3, RIPK4, RGS17, OTUD1, BAHD1, NXNL2, FOXN4, DDIT4L, TLL1, EREG, NKAIN3, TUBB4A, CFAP251, NMNAT2, CLU, FZD7, CASR, UNC5A, A2ML1, COMMD7, ASPG, LMTK1, GRAMD2B, CD109, MX2, PTK6, OPRD1, CTNNA2, HS3ST4, GNG4, EMX1, PLPPR4, GPC4, FBXL15, RBM43, FNDC7, HTR1D, HES3, DPYS, ACTC1, DYRK1B, USP44, PLCB3, HAPLN3, PRX, SHC2, OLFM2, CLDN7, OTX1, SLC30A2, C3, FRRS1L, GREP1, DLEU7, RORA, ZCCHC18, METRN, CADM4, SAXO2, ARNT2, ENTREP1, PPM1N, PRRG2, ZNF219, LFNG, MMP25, SSTR5, BCL11B, ALDH1L1, RASA4, WNT4, CD8B, ATP8A2, PEPD, TLCD3B, RAB39A, ASTN1, RAB42, GATD1, SORL1, SMIM14, TTN, NAT14, C16orf54, SPTB, TBC1D8, PWP2, MX1, PNMT, RNF39, MAF, P3H2, SMO, ATL1, TSPAN2, VWA2, COL11A1, GPM6B, TFDP2, ZNF469, PRSS3, SORBS1, TUBA1A, NECAB1, CAPN11, ADCY8, ATP1B2, OLIG3, APH1B, EPHB2, PDE4B, LMCD1, CDCP1, ODAD1, ADAM22, ART3, RAPGEF5, FBXO27, PDZRN3, SFMBT1, NOVA2, ZBTB44, ASMT, CA14, TMEM151B, SLCO6A1, PROKR2, MUC1, ATXN7L1, APOB, ZDHHC19, MACROD1, CTTNBP2, GPR153, AKIRIN1, FBXL16, ARHGAP42, PRPH2, RNF128, FAM221A, CLEC4G, CSRP2, PRR19, PDXK, AGFG2, OPLAH, NDUFV2, KCNA1, GASK1A, RIMS4, CPZ, USP9X, DCLK3, NUTM1, TRIL, AP1S2, FAM124A, AMBP, TMEM37, EIF2AK3, HCN2, ADAMTS8, FAM20A, FXYD1, NFKBIZ, KCNJ11, RBBP8NL, ADCY2, GCNT4, CXCL1, C6orf132, MEOX2, KLKB1, VSIG10, PELI2, KTI12, CELF3, CARD6, PPP1R17, PLD6, EMB, OTX2, CFD, DUSP2, LOC102724594, BCL6, EPOR, ADGRA2, CEND1, GFY, CFAP77, POFUT2, KCNC3, HAGHL, KIAA0319, OLFM3, GABRP, SCNN1G, RGL3, ICA1L, CPNE9, GPRC5C, RPS6KA6, THRB, FBLL1, TMEM145, SLC16A9, BCAM, FRMPD3, CLYBL, GNA15, PDYN, CMTM4, PCSK1N, DPYSL3, ZMYND15, KCNH8, ANO9, AMER3, BEX2, EGR2, IL17RB, PTN, HSD17B1, TEF, PARP9, CPNE7, TDRD12, RBFOX1, PCLO, PCDH18, TSPEAR, AGBL2, PAQR5, TLE2, GLCCI1, KCNB1, PNMA3, FAAH, ECEL1, CHGB, TMEM132B, FXYD6, PCDHGB5, CHRDL1, ACP7, ATCAY, IGSF11, ADRA2A, CADPS, SOBP, AIPL1, HLA-F, FBXO32, AARD, PRLHR, EVA1C, CEBPZOS, CELF4, BLVRB, LRP11, ALCAM, CADM3, KCNMA1, MXRA7, KDR, GRB7, ZNF398, DNALI1, SLC22A31

Column: aau7887_Table_S1.xlsx-Table_S1_1_KOD0_lowerThan_WTD0-Associated_Gene_Name
Caption: Table S1.1
Genes (1928): IL1RAPL2, DOCK11, NLRP7, RFX8, MMP24, ACBD4, GRM5, OPRD1, DPYSL3, BEX2, ADRA2A, ARNT2, NR3C2, TLE4, MFSD6L, SYNGR3, INHBB, PCDHGA1, RTBDN, NRARP, PSME1, CAMKK1, TMC4, DPP4, HK2, POU2AF3, PNLIPRP1, SPOCK2, TTYH2, MACC1, CELF4, MAPK11, FTCD, GFOD1, CRYM, SCIN, PPARA, MCF2L2, CRYGN, DUSP2, HPCAL4, SH3GL2, PDGFD, CYP2B6, LDB3, PGLYRP2, SYTL2, PLPPR3, USP49, STMN3, NMNAT2, BAHD1, GRAMD2B, TMEM145, OTX1, TACR3, CBX2, STOM, GRM1, GRPR, FAAH, ARL11, RNF39, SEC14L5, MRAP2, RGL3, B3GNT9, CACNA1I, ZNF219, CARD6, HEXB, MMP23B, PAQR5, HAS1, CHRDL1, PWP2, ATP1B2, MAP6, CCDC186, CBLC, RAB11FIP4, LAMA3, RRAGD, MAGI2, ADCY5, BMP6, PCDHGA2, PRKD1, NRG3, GDAP1, ADGRA2, CHST13, ETV7, BAZ2B, ATL1, PDE4B, NRROS, BEND4, ASXL3, KCNS3, CLYBL, VSIG10, CACNA1D, TLCD3B, GPR37L1, PROM2, SHISA3, RORA, PRKCG, ACSM3, GAS6, DPYSL2, PCDHB12, TFDP2, DRD2, ARFGEF3, NPAS1, ACSBG1, SLC24A2, PIEZO1, SLC7A3, FAS, SOX21, PALLD, FBXL7, POU3F2, PARD3B, DCX, VAV1, CMTM4, UNC80, MBNL2, BLVRB, DDX25, REM1, SMIM10L2A, PIP5K1B, ADCY8, ZNF589, SIX2, SORL1, DHRS11, KDF1, BACH2, USP44, NLGN3, KLHL4, CYBRD1, WDR24, HRH2, STAC2, PROKR2, ST8SIA5, ATP9A, TSHZ3, GPR25, SOX3, SPTB, ELOVL7, NCAN, CNTLN, ACTA2, IGFBP3, PCDHB5, PRMT2, AR, EPB41L4B, EPPIN, FEZF1, MAPK4, NECAB2, CFTR, EFR3A, HEYL, E2F2, SEZ6, NMUR1, ART3, CACNA1A, SSC5D, EPHA8, FAM78A, MFHAS1, ZSWIM3, BRINP2, HAPLN2, HS3ST2, PLPPR4, PLA2G4C, CEACAM1, SCG3, KCNQ3, CEND1, PROCA1, ITIH5, RGS7BP, FAM229A, CRMP1, CAPN11, TRIB1, MANEAL, PAH, PHYHIP, ACE, LIN7A, DHDH, STEAP2, CSRP2, PRELP, TCERG1L, CERS1, RBM43, MTMR12, GNAO1, MLPH, PCP4L1, TACSTD2, ARHGAP9, IL17RE, JADE1, ZIC3, C8orf34, RAB15, C2CD2, MCF2L, LSAMP, ZNF613, CREG2, MET, NRBP2, NXNL2, PCDHB8, GJC3, AGAP2, PCSK1N, RNF144B, C1QL3, BMF, PKN1, HTRA1, CTTNBP2, ILDR1, IKZF3, HDAC5, GCGR, CCDC69, SPIB, SLC39A4, NTRK3, DLEU7, CPS1, ANO10, ATP10A, TLE2, ELMOD1, MRO, ATP11A, TMEM179, TMEM114, VIPR1, ST8SIA3, MEOX2, ELF3, KLHL3, RIPPLY2, RIPOR2, CBFA2T3, CCL26, SMARCA2, CST6, DEPTOR, UBE2G2, PRRT1, ATP1A2, PAPLN, ELOVL4, CXCL5, AP1M2, RAB33A, SYT2, BRSK2, FHOD3, PRUNE2, C1QTNF1, SYT14, FAXDC2, FILIP1, SLC37A1, ECRG4, IKZF2, TJP3, NPHS1, LCN2, ELN, LNX1, TPO, C3, DGKK, MACROD1, SLC7A8, SLC15A1, SLC4A8, FBXL16, TMEFF1, PKLR, TUBB4A, MDH1, CHGB, TSPAN33, PCDHGA3, C11orf87, TMEM59L, MED14, PNCK, MTMR7, TMEM132B, CABP1, MBTD1, RBBP8NL, LGALS3BP, ODAD3, GLT8D2, APH1B, PITPNM3, CLDN3, MOB3C, AVPR1B, PAM, HRH1, UAP1L1, B3GAT1, TRIM24, SNTB1, YPEL4, ZHX1, CHRNA4, OSBPL1A, LMTK1, SH3YL1, MAL2, LRFN2, YPEL2, NLRC5, RIMKLA, RIMS3, CPNE5, TVP23A, CA7, ASMTL, ZNF467, GLTPD2, LRRC43, CDS1, FAM131B, CPNE9, MAPRE3, HRH3, GPRIN1, P3H2, PCDHB10, AIF1, PTK6, MYO10, FARP1, HMCN2, SLC25A27, CPNE4, PLPP1, PDZRN3, HPN, SRD5A3, NREP, SERINC2, SLITRK3, MBLAC2, PHGDH, JAKMIP3, ARHGAP42, ZNF439, SFMBT1, CR2, LGR4, GABRA1, LY6L, KCNH8, SGMS1, CASR, DTNB, SLC15A3, COL23A1, CTSV, FBXO41, TMEFF2, MARVELD3, GUCA1A, KCNA1, RNF208, CREG1, SH3BP2, RPS6KA2, DOCK9, NR1I2, SLC43A1, DSCAML1, RFX1, UBE2L6, RARG, RASAL3, RNF212, CTSH, NAT14, SARM1, PHLPP1, RASGRF2, CYP27A1, CMKLR2, CAMSAP3, SLAIN1, GPR156, KCNK6, SLC44A4, CCL25, STX1B, CAVIN4, LRRN1, RELL2, KRTAP5-1, FAM167B, UNC5D, TBC1D8, HTR1A, L3MBTL4, SEMA5A, GRIP2, EVA1C, CLEC4G, LZTS3, CALN1, B3GALT5, NEFM, GNAT1, REEP1, CAPN6, NLRP1, KCNC4, SLC25A21, NRXN2, RFLNB, JAM2, ALKAL2, CPE, SPATA6L, VIL1, IGLON5, GNG7, CRACR2B, KIF1A, TNNI3, KAT6B, DHRS3, ZNF75D, TPRN, CA14, ANKRD65, FAXC, TRANK1, SLC30A1, CACNB4, SOWAHB, LINGO3, KRTAP10-12, METTL26, TUBA1A, TERT, DNAJC5G, CACNA1F, SYT13, GPR176, CACNA1G, SEMA4A, RFLNA, THSD4, GATD3, GARIN1B, ASTN2, MAMDC2, FRAT2, EDN1, EPS8L2, KCTD12, CYGB, NEUROG3, BIK, RAB19, N4BP2L1, MYADML2, CFAP77, EXPH5, TNFSF11, CBX7, CADPS2, KHDRBS2, DNAH17, SLC2A4, PAK3, CCDC74B, RASGRP2, MATN4, PCDH1, CYP4F11, SPMIP6, KIF5C, GRIN2D, FLNB, TNFRSF11A, NRP2, RNF128, TAPBP, CHRM4, SYT6, TENT5B, CH25H, HSD17B1, RAB33B, SNTG2, BSPRY, PCBP3, DPP6, LDOC1, RAC3, C1orf210, ZFP57, PLPPR1, LAT, SLC16A9, NECAB1, MMP11, SSTR2, ABHD17C, PARP10, FOXJ1, TNNI1, SYN3, ADAM28, FNDC7, TFR2, FHL1, NOS1, FAM20A, FNDC4, CADM3, CCN1, SLC4A11, SPTBN4, PAK5, SH3BP5, FGD6, TMSB4Y, USP43, RAMP2, TCEAL1, ERBB2, TRPC4, GADL1, PRODH, RADX, CNNM1, P2RX7, FXYD7, AEBP2, RAB39B, SMOC2, PSPN, EFNA1, ZFP3, ZNF385B, OLFM1, SCN1A, AIRE, SORCS1, MPZ, HTR7, PLXNB2, ANKRD29, TTC23L, CELF5, HCLS1, ELAVL2, RHOBTB1, SLC9A5, SHISA2, FBXO27, ACP7, ALOX15, CCDC88C, CBLB, FREM2, KLHL13, CCL28, LRCH2, LYPD3, APOB, GPC3, GNG4, TOX, KCNK1, MEGF11, CD8B, NFATC4, SORBS1, BTN3A1, PLPP2, GJD2, AASS, COL9A3, KRT7, FBXO32, PDLIM1, CLDN1, SYNPO, SPIN2A, COMP, RRP1B, NLGN4X, NWD1, ESRP2, PSTPIP1, MATK, CHRNB2, COL12A1, SYP, NCALD, SYK, RABGAP1L, HSD11B2, TMEM151B, LACTB, KCNB1, TNNT2, MASP1, CGAS, CDC37L1, EGFL7, MAT1A, BCAN, CORO1A, TSGA10IP, A2ML1, SAMHD1, SHC2, SELENOP, HCN2, JMY, BOC, MYO15A, PPP2R2B, EIF2AK3, PARD6A, GABRA3, CCR8, MAP7, KTI12, FAM3B, TEF, ECEL1, PLEKHA2, KSR2, CSTB, KCNH4, PSMB8, TAC3, CELSR2, C10orf105, COL1A2, SEMA4D, TTLL7, TMEM178B, ALCAM, ERG, ENTREP1, BICDL2, PPP1R17, INHBA, GDAP1L1, GLUL, PCDHGB3, PCDHGA7, VSTM2A, CABP7, GLB1L2, PHLPP2, ARTN, B3GALT1, SORCS3, CREB3L4, CACNA1B, GATD1, ROBO1, CA12, DLL4, AKAP1, FCER2, UTRN, DTNA, PROM1, RYR1, KCTD5, FMN2, ST14, COX16, TMPRSS2, NFIB, HCN3, SPRY3, SLC49A3, PTGER4, PTPRS, C7orf57, ENTREP2, DYSF, DLX4, ADGRF3, LHPP, JPH4, ALPK1, ICA1L, NDRG2, ATXN7L1, MMP16, TMX1, ZBTB44, TMEM200C, IGSF21, MYH2, AGMAT, PDLIM3, MAPK13, CDT1, C4orf36, PTGIS, PCDHB13, DNALI1, LINGO1, CD4, STAB1, NDUFV3, IDUA, TRIM38, BICD1, CBLN4, RSPO4, CXCL1, VCAM1, SRRM4, SYT4, CAMKV, RGS17, LUZP2, TMEM8B, LAD1, GRB7, ANKS1B, ASMT, KIFC2, PPM1E, MS4A15, RIMS4, TRPM6, LAG3, ICOSLG, C16orf54, PARP12, PLPP3, FGD4, TMEM108, NALCN, HLA-DRA, TM4SF18, SLC35D3, BCL11B, EPHA10, PIP5KL1, PRKCB, P2RX2, DNER, NXPH3, ITM2A, LPO, ZNF296, SLC25A23, AKAP7, ADAMTS4, ABCG1, CACNA2D2, TERF1, DPYSL4, COL16A1, NELL2, EPHA3, OTUD1, RBFOX3, XKR7, GPRC5C, SCT, RNF151, MAF, C1orf116, SORBS2, CA10, FAM221A, SDK1, EREG, LYPD5, BEST2, SMIM14, TCF7L2, PLEKHD1, PLA2G7, ZNF878, GALR1, SHISAL2A, PPM1L, WDR86, NECTIN3, AK5, PCDHB3, CYP27B1, IGSF9B, SECTM1, GLDC, RPS6KA6, ATP1A3, SIGIRR, GLP1R, LRRTM3, DENND1C, GSDMD, DOCK2, CALCRL, TMEM106C, METRN, TAP1, IGF2BP3, CELSR3, GIPC2, TMOD2, NGB, TMEM151A, EPOR, MTSS1, SLC68A1, NOP53, TRHDE, ARHGEF10L, ADGRB2, RAB40B, SLC44A1, MYLIP, DRAM1, P2RX3, AIPL1, LMOD1, HOMER2, SCPEP1, UNC79, CADM4, SMIM24, FRY, KIZ, LPAR3, CHST6, FZD7, MEGF10, ST6GALNAC6, DRD3, AMER2, MMD2, CAPN13, BDNF, SPNS2, PARP9, HS3ST4, CDCP1, DCLK3, FAM163B, CLDN7, PLGLB1, PCSK5, CCDC63, ALPG, FGR, LOC102724594, CCDC110, SPOCK1, SYT11, MAG, CRIPTO, ELAPOR2, SLC22A31, RHBDL3, MXD4, TMEM178A, TALDO1, NUTM1, PDYN, GCNT4, KCNMA1, ESPN, SCN9A, RGN, SNCAIP, CARNS1, GRTP1, TZMP1, CA4, TLDC2, HLA-DMA, REEP6, BAIAP2L2, CHGA, PIM2, CLDN10, ANK1, TYRO3, FHDC1, CACNA1H, ACER2, APELA, ASS1, CCDC141, CPZ, CYP27C1, C2CD4C, MKRN3, NYNRIN, EEF1A2, ADAMTS2, CLIP3, CD47, FOXL2NB, SNRPN, SHISA4, SHANK2, NPDC1, EPHB6, OLFM3, OPLAH, AIG1, FRRS1L, INSR, SYT12, RSPH10B, OTX2, TESK2, PEBP1, RCN3, LRP11, SOX2, CLDN4, HCK, WIPF3, TMEM26, FHIP1A, ABCA2, SKOR2, TMEM125, ANKRD35, EEF2, CCDC177, PCSK2, ALOX15B, TTC9, WIF1, PPFIA3, KDR, SCNN1B, GPR158, IFI6, HSPB8, TMC1, CAMK1D, LRP3, PLCB3, LHCGR, BDH1, EPHB2, FSTL5, ESRP1, AP1S2, CKMT1B, PGBD5, FAM78B, SOBP, MYOZ1, DSE, TTN, DCC, GRIN1, GLI2, ATCAY, LRRTM4, SLC27A2, RAX2, GK, CRABP1, FCRL5, RND2, RBPJ, DIP2A, IFIH1, TDRD12, NPTX1, CPEB4, AMIGO1, MOV10, AARD, KIF12, WNT4, C6orf132, MAPK8IP1, AFP, SLC8A3, RIPK4, ZNF775, KCNQ1, ACTRT3, OLFM2, BSN, DPEP1, TNNC2, CDH18, SLC30A2, LARGE2, GABRG1, NLRP2, SLC4A10, ASTN1, MYB, B4GALT4, CRB3, RUNDC3A, ZSCAN1, TNFAIP3, RASSF6, ACTN3, COL8A2, TRIL, SLC7A10, ZNF398, NALF2, CTNND2, KIRREL2, TMEM35A, PLEKHG4B, PCDHB6, PHPT1, PXDNL, ZNF114, OSBPL10, RASA4, HES3, PCNT, CYP4F22, EPN3, FAM149A, IFI35, ESYT2, PSMB9, PID1, LFNG, FGFBP3, ASTL, ACSL6, SUMO3, GLB1L3, MXRA7, DNAJB7, DDAH1, SYNDIG1, GALNT12, HNF4G, USHBP1, ZNF469, PTTG1IP, CARMIL3, GPR78, PLBD2, NKAIN3, ADAM22, ADGRG6, TLCD2, DCAF12L1, CCDC80, SRRM3, PARP14, SCG5, WDR4, MFSD6, ACTG2, CNMD, NKAIN1, CDH1, TXNIP, TMEM238, PRR19, TMCC3, VWA2, TRIM46, ZIC5, RHBDL1, CD19, NOVA2, ZNF844, GABRP, SLC22A17, ALDH1L2, FBXL20, AURKC, TMEM37, DPPA5, TP73, ZBED8, IGSF11, PLEKHB1, FHAD1, OTOG, SOX1, SYNGR1, NCS1, GRIA4, GLI1, EMILIN1, RIGI, PCDH18, IRX2, NTM, PBX1, TNRC6A, CUZD1, PDXK, TSPEAR, SPATC1, XG, C1R, KCNH2, FOXH1, LRRTM1, IL17RB, ISOC2, TBC1D30, FGF2, HTR6, SERPINF2, PCDHGB5, HSD3B7, HRC, EGLN3, LHX4, RAB17, RAB39A, CXCL6, SLC25A6, SNED1, ABCA7, CARMIL1, CASKIN1, TNFRSF13C, TJP2, SGIP1, ACTL6B, MCM3AP, PTPRO, EDIL3, PTPN4, SLC17A7, GPC4, SLC22A2, SMOC1, PANX1, EVPL, CRYL1, CCDC125, XYLT1, PROC, C1orf94, SPATS2L, IGFBPL1, HECA, SLITRK1, EML6, GADD45G, EPHA5, SCUBE1, C12orf56, HAGHL, SLC18A2, DDIT4L, SMO, HSPA2, DACT2, USH1G, NPNT, COL9A1, SIT1, ACAD8, VGLL3, CDC50B, EDA, INTS6, C3orf70, TRIM45, SCN8A, ZBTB12, CATSPERE, GALNT3, FRZB, RORB, C6orf141, DLGAP3, FOXO6, CD36, KCNN4, SNTA1, RUNDC3B, BIRC3, FBN3, PCDHB4, FAM124B, WDR97, ADGRB3, PRRT2, SAXO2, EGFL6, LOX, IGSF10, MTA3, TSPAN7, PCDHA1, MACROD2, CD109, ARHGAP44, ASPHD1, PCDHGA5, TTYH1, ERICH5, KLK10, ZNF860, DPEP3, SLC52A3, KCNC3, ADARB2, ZCCHC18, SIRT1, PIPOX, RBFOX1, CKMT1A, PPM1B, TFEB, COL6A1, RAMP3, LHFPL4, RNF157, NFKBID, PPFIA2, NMU, ZMYND15, FOXD3, TMEM163, THSD7B, CD300A, PIANP, CYP2J2, BNC1, CACNG8, PTPRT, P2RX5, ACTC1, ZIC1, DYRK1B, GRHL2, CCDC184, MPPED2, WFIKKN1, DPPA3, GALNT18, THSD7A, SALL2, HAPLN3, PCDHB15, NEDD9, GRM2, MAPK8IP2, KCND2, DOC2A, BNC2, UPK3A, TRIM2, ALDH1L1, SPTSSB, SNAI3, IGSF1, STXBP6, KLKB1, PDE4DIP, SERPINB4, FRAT1, DRD4, UCMA, OPHN1, NAALADL1, GPR153, FOXO4, SYT3, RFTN1, CCDC9B, ITPK1, EMB, DYNC2I1, ODAD1, CCDC6, TESC, PPM1N, BMERB1, RPGRIP1, FGFR2, POU3F4, ASGR1, MYH14, TLE6, PEX5L, ZNF836, PLA2R1, SLC6A8, HDAC9, CD164L2, NAP1L3, SEMA6B, FERMT1, FGF11, SLC27A6, GDF11, PDE2A, PCDHGB2, ZNF395, TPM1, GALNT9, CLDN9, PGAP3, RIPOR3, PACSIN1, ZBTB3, FOXI3, PARM1, ROBO2, ANKRD13B, CELSR1, PLAAT4, ENTPD2, KIT, MYCN, BST1, PCDHB16, TULP1, WDR90, RPRML, PRSS21, B3GAT2, NTN5, NFKBIZ, NR5A1, APOBEC3H, MOXD1, ROR1, GPM6B, GPI, DPYS, BRINP3, SYT9, MAP2, THRB, FXYD6, TULP2, TRAPPC10, MEIOSIN, BCL2, ANKRD34B, MFAP2, PWWP2A, PPM1J, LIPE, PDPN, AQP5, KANSL1L, MAST1, BNIPL, JPH3, GRM3, CTNNA3, PCDHGA4, SPX, TRIM22, OVOL2, SMTNL2, KMT5C, IQSEC2, SGSM1, CLSTN2, DIRAS1, VWA5B1, FRAS1, CIPC, KCNH7, TMEM278, IGSF8, ELMO3, FBXL15, THBS4, REPS2, DOK5, CNTN1, LRRC75A, LIN28A, IDO1, CHP2, LSS, ACAP1, MYLK, UPK3B, CD74, ADAMTS7, BSND, KIF19, SERPINF1, KIAA0319, ADAMTS8, BTNL2, RGS11, BEX1, PNMT, AK7, ABHD12, WDR54, ZDHHC19, SHISA7, VWDE, ZDHHC22, OPCML, MFGE8, C21orf58, TCEAL3, RND1, RASGRF1, STAG3, RNF182, CACNG7, ATP8A2, NALF1, KCTD8, KCNJ11, KCNAB1, HLA-F, SLC8A1, ICA1, TMLHE, SHD, CASP10, ALDH6A1, VPS37D, STEAP1, DOC2B, GPRIN2, TMEM121B, DLL1, SEL1L3, SIGLEC11, PLS3, MX1, CGNL1, BBLN, NTNG2, AGFG2, MLLT3, CPNE7, STC1, CAT, NPW, SLC30A3, KATNAL2, CFD, TNFAIP6, CD38, PKP1, OVOL1, SEMA3B, SYT16, SRY, PHF21B, FUT9, SUSD1, HTR3A, LRP2, BTBD17, COL11A1, UNC5A, IZUMO2, CSMD2, GSTO2, TRDN, MYO18B, CFAP73, PCDHGA6, PEPD, LCK, NPAS2, GALNT7, KCNQ2, TLL1, SYCP2, CLCNKA, EDN3, RBPJL, LRGUK, AGBL2, CNRIP1, ANO1, FXYD1, PAIP2B, CHST8, GNMT, HTR1D, CD8A, CFAP251, TEX14, FBLL1, DDX60, RHOH, RTN4RL2, SCNN1G, PGM2L1, TTLL6, AGPAT3, PRRT3, MROH6, ADGRG2, MYBPC2, SELENOV, INKA2, CHD5, FOXO1, PCDHB9, COL14A1, RASGRP4, SSTR3, PLD5, PAX5, COBL, RAX, BHMT, SLC35E4, TDRD5, PDIA2, SEMA3D, SESN3, SUSD4, CTNNA2, NIBAN1, OXER1, ARMCX1, GDPD2, AKIRIN1, PELI2, PENK, TMEM213, ELAPOR1, TMEM47, TRABD2A, KCNN2, COL4A3, HRK, QNG1, LDHD, EIF2AK4, DDX60L, NAP1L2, ST6GAL2, PRDM14, FAM171B, SYN1, CNTN2, SEZ6L2, INPP5D, UNC13A, OLIG3, LPAR1, PODXL, CADM2, HID1, GARNL3, ACKR1, NDUFV2, ATP2C2, FUT2, AIF1L, PALM, ADARB1, SLC2A12, ASPG, PHACTR1, CDK18, ANO9, TMEM130, TBC1D8B, S100A6, NKAIN4, JSRP1, FER1L5, PTPRU, SLC19A1, SNX22, MSC, CNIH2, CPAMD8, KCNK12, MROH2A, PIWIL2, DGKB, LMNTD2, PRTN3, PRR36, FOXN4, PIP4K2A, ZMAT4, RAI2, ADCY2, CA11, FOXI2, COMMD7, EIF4E1B, PXYLP1, PFKL, GAL3ST3, ADAMTS14, GPR160, ABCC8, CXCL16, MPV17L, MYO5B, LRIG1, SLC25A42, TPH2, SLC38A3, CLC, GLCCI1, PRSS3, TTBK1, PTN, NPIPA5, HCN4, SLC44A3, CDKL2, PRLHR, DNAH9, SLC16A14, FRMPD3, ALDH4A1, ALOX5, CDH7, FNDC11, GAS2L2, SERPING1, KDM5B, SCAMP5, PDE9A, RAB6B, NAAA, COL21A1, PSD, TMEM200A, CXCL3, POU3F1, URGCP, AMER3, CD24, SSTR5, SLC24A3, SLC15A2, KLK13, SCUBE2, TDRD1, SFRP1, CAPN9, UGT8, CDH15, PRKAR2B, USO1, ANK3, TTC39C, GABRA2, SCN4B, EDEM2, DEGS2, ICAM5, AUTS2, EMX1, DUSP8, CEBPZOS, ARMH4, PNMA3, PLD6, ZNF581, NPM2, USP9X, KIF5A, LGI4, UGP2, PANX2, MAP1LC3C, ACSM1, LRRC3B, RIMS1, LPL, PRSS22, CCDC169, CPEB3, FYB2, NEB, SFRP5, TSTD1, DNMT3B, GASK1A, MMP25, CR1L, TMEM221, EMID1, GJB5, GNPTAB, FADS6, LMCD1, CHST4, EIF4A2, PRR15, PINLYP, HEPH, PCLO, MADCAM1, COL18A1, CPT1C, TCF7L1, AMBP, SH3GL3, FABP6, CYTL1, GREP1, RGS7, GPAT2, RAB3C, SLC5A5, ZNF251, HS3ST3B1, SLC51A, ANO2, NCMAP, SHFL, KCNQ4, HCN1, CYP2U1, CADPS, SNCB, TMEM64, EFNA3, SLC8A2, ACSS1, MATN2, TOX3, SLCO6A1, KLHDC8A, ANKRD24, GNA14, RASEF, EFHC2, EGR2, SLC35G2, NCOA1, MX2, DNASE2, RPL13A, COX6B2, MLXIPL, P4HTM, ADM, TBCD, VEPH1, FEZ1, ZNF425, ERN2, KCNG3, PTPRN2, SYT7, FABP3, CLIC4, ANKRD22, NCCRP1, PTPRD, BCAM, RPL3, ELAVL3, CABYR, HS3ST5, GNA15, SLC16A10, TRIM58, TAFA5, TRIM72, KCTD1, ACP5, FAM110C, CLU, GPR143, TSPAN2, LHX5, TMEM255B, COL4A4, SMPDL3B, OAS3, FSTL1, GRID1, PROCR, TSC22D1, PYGM, NPC2, OXCT2, PTGS1, TRPM3, NEFL, MT1H, SLC13A3, CNKSR2, TMEM38A, TRIM54, MTURN, RNF125, DGAT2, FCGBP, DTX3L, STXBP5L, NSG1, RAB42, GFY, MUC1, GAREM2, PAK6, KCNN3, PRX, CHDH, PLEKHA7, TOB1, HSPA12B, MAP7D2, ERAP1, LRRC2, NT5M, TLE5, SSBP2, TAFA3, BCL6, PODXL2, SOD3, AP1S3, HLA-DOA, CRIP3, NPTXR, RAPGEF5, CCDC78, IGFBP2, ADAMTSL1, WDPCP, CIMAP3, COL11A2, XKR4, CAMK2N2, ARHGAP32, SPHK2, C1orf21, SYT10, ZNF385A, CACNG6, SLC12A7, TMEM198, PCDHGA9, DISP2, ADCY1, DTX1, VIPR2, SH2D3C, TSPAN11, WFDC1, NRXN1, FLT3, PRPH2, FMNL1, PRRG2, KLHDC7A, TNN, POFUT2, PAMR1, SYNDIG1L, CELF3, CRB2, SEMA5B, SYT17, DNM3, DHFR, PDE3A, BTN3A2, ZNF572, SLC60A1, ARHGEF19, DPPA2, CBS, ZNF649, FAM124A, PRRG4, RARRES2, RALGPS1, PATE3, INSM1, RHPN1, CSPG5
